Source: Rummagene, which extracts columns of genes from supplementary tables. Genes are given as human symbols even where the study used another organism, and not in the table's order.

Genes (22): B4GALT7, TNXB, PLOD1, COL1A2, COL3A1, SLC39A13, FLNA, B3GALT6, ADAMTS2, ZNF469, C1R, COL12A1, CHST14, COL5A1, DSE, ATP7A, FKBP14, COL1A1, PRDM5, AEBP1, COL5A2, C1S
Column: fcell-09-649082.nxml--Genetic_basis
Caption: following advances in our understanding of the molecular and genetic basis of these disorders (**Table 1**)  Past and present classifications of EDS subtypes and their molecular basisCOL5A1COL5A2COL1A1TNXBAEBP1COL1A2COL3A1UnknownADAMTS2PLOD1FKBP14ZNF469PRDM5B4GALT7B3GALT6SLC39A13CHST14DSECOL12A1C1RC1SFLNAATP7A–

Paper: PMC8097055
